Gene lists read by software from the paper's tables and supplementary files (Rummagene). Names were converted to human gene symbols, whatever the organism studied; row order is not kept.

Genes (10): IL17A, IL6, IL1RN, IL15, IL7, IL2, VEGFA, IL10, IL3, IL4
Column: 41598_2026_61836_MOESM1_ESM.docx-0-Cytokine; 41598_2026_61836_MOESM2_ESM.docx-0-Cytokine

Paper: PMC13672116
